Source: Rummagene, which extracts columns of genes from supplementary tables. Genes are given as human symbols even where the study used another organism, and not in the table's order.

Genes (390): S100A2, CDC16, SMAD2, FOXD1, SIRT2, MLF1, GABRD, ANAPC2, ING1, POT1, VEGFD, ELF3, CEL, CD79A, FASLG, CPD, UBL5, RNF31, TMEM25, PTPDC1, KIF18A, PCDHA9, MED8, MAPK4, ALCAM, MBL2, ANXA1, FOS, KALRN, FGF7, LPA, MAP3K7, RASGRP2, TRAF1, MSLN, MRPS11, PIM2, PLCD1, RASGRP3, FN3KRP, KIF11, GPS1, HES4, TNFRSF13B, PKIA, MYOCD, SERPINH1, SF3A3, CCL3L1, SALL1, MAPK15, RFC2, CYTH3, RTN4RL2, RPS2, MYF6, RPS6KA2, MERTK, KCNJ8, BMP4, NME2, PC, DHX58, NCOA5, TF, MYLK2, CD80, DAD1, KRT10, MST1R, PAPSS2, FRAT2, MYL4, PCDHA2, SYNCRIP, PLAGL1, PDE3B, AKAP8L, ELF4, ADAMTSL3, NEK6, ZFP64, FFAR4, PINK1, RAPGEF3, GDF1, RIOK1, P2RX2, CLIP1, PCDHGC3, IRF1, CD9, GATA2, IHH, CLU, PDCD5, MLXIPL, SET, FOXL1, KCNB1, TOM1, HOXD10, PRPF18, ANP32D, PI4KA, RYR2, TEP1, HHEX, MAPK11, MACF1, NOLC1, SUPT3H, SLBP, RELT, RBBP6, NBR1, FGF5, NTN1, HOXB13, FGF9, PBX1, CENPE, NME3, PCDH11X, NUCB2, NTF3, LGALS9, CPN2, MADCAM1, RRM2, MCL1, PSMA2, PDCD2, HSPB2, PCOLCE, GRK1, GABRR1, ACKR3, TRAF3, MAST2, NKIRAS1, LRPPRC, PKD1, RBM11, ANGPTL7, RASL11B, BBS7, ZNF347, ANXA4, PKN3, SFSWAP, GATA1, FOXJ1, UCHL3, IGDCC3, TAF11, TBCA, CCT4, RAB4B, PCDHA10, BRD8, BCL6, CAPN2, KPTN, SELP, CDC14A, KCNIP3, PDGFRB, TCFL5, BTG1, DACH1, COPB2, WNT8B, CASP10, PHC1, CEACAM7, SHC3, PAX9, MAP4K1, APOA2, MED7, LLGL1, NUF2, FUCA1, RAB32, C1QA, PAX1, RGPD8, ABLIM1, DUSP23, PRPF4, DNAJC27, UCN, UBC, RAB3GAP2, ID1, MBTD1, PLA2G1B, TNNC1, RGL2, NINJ1, RPGR, FANCE, LBR, RECK, EN1, BIRC5, PRKAG3, PRLR, ATP2A1, FOSL1, MSH4, HCFC1, TULP2, PPM1E, GTF3C3, RAB26, PRPF8, RRAD, GABRG3, FOXP2, ILF2, LGALS1, APOC2, MTF2, STK24, RAPGEF6, CDC37, KRT9, ATP6V1B1, PLA2G4B, AXIN1, PMVK, PDHX, ERCC6, SRSF2, NCOA4, USP18, ST6GAL1, B3GNT3, ANLN, PLSCR1, NDN, ZBTB16, ABCG5, MAPT, PDCD4, NDC80, PPP1R10, NDRG1, HERC2, MAPK3, TREM2, GNA11, ZNF12, ZNF24, CD79B, USH1C, PDE8A, TRPM3, CEBPB, ATF2, LOXL3, PSMD8, THBS3, HAGHL, SERPINF2, RUNX1T1, CUL2, FUCA2, PTPRN, WEE1, CREBZF, UBB, TUBGCP4, USP24, ARFGEF1, VHL, HMGB1, PNKP, FOXO1, SRSF3, GOLGA5, APLP2, SRSF11, UBE3A, POLR2A, MKI67, TNPO2, PRG4, HOXD12, CACNA1A, MLH3, SON, MRTFB, MAP3K9, PLXNA3, RARG, RAD21, BAZ1B, UBE2K, NUP214, LMNA, PCDHA11, HERC1, NLRP13, CNOT8, IRAK4, NEO1, CFLAR, TAF7L, SERPINB5, NPTXR, PKM, PSMD7, DNM1L, AURKA, PHC2, ROS1, FGD1, CREBL2, PIK3C2A, MYOC, ANXA2, NDE1, DBP, LRP3, CNOT3, NOL3, ASH1L, MPP2, DYNC1I2, KSR1, FGFR4, PCDHA13, MAPK12, RAD51, PSMD2, RAN, ABCB4, GTF2F1, EFNA4, FKBP6, RCE1, PEX11A, CD24, LEP, LSR, SVIL, GML, CLEC3B, POLH, RAD23B, KIF14, NME5, NEK8, GTF2F2, CD68, NCOA7, SELENON, FOXM1, PRDM13, ACP5, SH2D3C, MME, USP25, PRX, SMARCA5, MSH6, PCDH15, NHERF2, SNU13, RAC2, DDIT3, SERPINI1, PLCG1, KPNB1, GBP1, OPTN, DRD2, IL13RA1, NCBP1, PCDHA1, BCL3, STK39, CTCF, SYMPK, MAP4K2, RASGRF1, KLRF1
Column: pone.0098431.s001.xlsx-Table_S1-DATASET_S1_List_of_403_genes_targeted_by_siRNA_SMARTpools_which_caused_significant_cell_death_z-score_2
Caption: Table S1 in **File S1**  Supporting Tables. Table S1, List of 403 cytotoxic siRNAs which caused significant cell death. Table S2, The 302 cellular genes identified by RNAi as having a significant effect on VACV replication. Table S3, qPCR confirmation of gene depletion by siRNA SMARTpools. Table S4, Deconvolution of siRNA SMARTpools. Table S5, Overlap of HFs identified in three different VACV RNAi screens. Table S6, Overlap of HFs between VACV and other viral RNAi screens.(XLSX)  Click here for additional data file

Genes (300): CDK5R1, RAB23, EPHA8, GABPB1, SCGB2A2, CFH, FSTL1, COCH, DPF2, HAT1, CNNM4, FOXF1, CORO1C, SCG3, HADH, GABRG1, NR2C2, PCDHAC1, FKBP2, KAT2B, PLPP1, CD1C, ASAP2, HMBS, EBI3, SERPINE1, HES7, ERCC4, MICB, CASP5, TLE1, SLC8A1, PRKAA2, MBOAT7, CRADD, FSCN3, FOLR1, EIF3D, IFIT5, RBAK, GFRA2, SERPINC1, SUPT4H1, SAP18, ZIC2, XPA, LHX4, SLC14A2, MCM3, CDC45, FDFT1, GLI4, NFKBIL1, PPP3CA, ADAM29, HAVCR1, HDLBP, KRAS, NME4, TNS1, SAP30L, PNLIPRP1, ANXA6, DIRAS3, DVL2, IL12RB1, MCM7, CPNE5, TTF1, TRAF2, ADM, CDX2, CLASP1, CSRP3, UGT8, BICRA, EIF3B, APOD, NEDD4L, NCAM1, AOX1, CDY2A, HPS1, MAST3, MTMR4, CAPN1, UBE2E3, HNRNPUL1, GSTT1, PIR, EPX, TNRC18, CBX3, CALCOCO2, RAB1A, ARHGEF4, ATP6V1F, CLTB, MAZ, TNR, RPS21, TLX2, CCL15, MAP2K3, CLGN, EGR2, TAF1B, GLRA3, TCF20, CAMKK1, TMPRSS3, PIK3R5, HPS6, SHMT2, MBD3, TMCC1, HAUS1, C8B, EDN2, NUBP2, LIMD1, UBL4A, GUCY2D, LMTK3, CCL4, CGB2, PAX8, CCT7, AKR1E2, EIF3E, RNGTT, PRF1, SLC5A5, HNRNPD, FBXL6, HSPA1L, PPEF1, CNTNAP1, MSX1, FGF14, STK38, CDY1, CDK12, IRAK3, GALK1, BCKDHA, THBD, BRWD1, MAPK13, ADAMTSL2, LHFPL6, ZG16B, EIF3C, SIX6, ERH, HOXA7, NKTR, MAP7, NOVA1, ITGB3, DSC3, ECEL1, FGF11, VPREB1, E2F2, UTP20, CARTPT, FCGR3A, KLF16, RUNX1, HNRNPK, AFDN, UBE2H, ITGA8, EYA3, BLK, FASTK, GCNT2, MTMR1, HSD17B3, C6, SEPTIN1, DBR1, COL15A1, NR4A2, PRKAB2, ING2, COL4A2, DLGAP5, MYL9, NUCB1, FBXW11, PSEN1, GULP1, RASGRP4, OTOR, CD300LB, DAO, INSIG2, ABHD8, ANK2, PROC, DNAJC14, IL18BP, ATRAID, HBEGF, VPS52, MAPRE1, DOK2, SRSF7, PAFAH2, IGF2BP2, IVD, ARL4D, CCL13, SLC6A2, SERPINA1, ANXA13, UHRF2, L1CAM, NUSAP1, KMT2E, RACK1, PRSS2, NUP98, PINX1, ITPA, GLI1, NAA15, SLC19A2, ROBO1, MFHAS1, ARFGAP3, CALY, NTM, EIF3A, MTERF1, HSPA2, LRP11, AHSP, TCAP, SMARCC2, IKZF1, MCCC2, PIAS3, GPD2, CD84, SCP2, PCDHA12, FGGY, GATA3, CDK19, EI24, BDKRB2, CBFA2T2, XPNPEP1, GRIN2C, KDM2A, UBE2R2, PSMB6, ERP44, KLF2, KRIT1, PTGR1, SEPTIN9, CD53, PRDM8, HOXC9, ANGPTL4, STX2, PCCA, EFNB1, MLH1, HOXD4, CD2AP, STAT5A, BCAS2, MCAM, PLTP, PMS2, BCL10, CITED1, MAK, IK, ANXA7, PCDH12, DUSP9, NR0B2, MESD, MAP3K8, MRC1, LRP1, ENTPD1, MMP24, HSD17B1, COL8A1, LRRC17, NTRK1, CBX6, DSG1
Column: pone.0098431.s001.xlsx-Table_S2-DATASET_S2_The_hit_list_of_302_cellular_genes_from_the_RNAi_library_which_had_a_signficant_effect_on_VACV_replication_identified_by_a_Z_score_of_-2_or_2

Genes (68): SEPTIN1, SMARCC2, PRKAG2, TLR3, HBEGF, XPA, CRADD, ITGB1, HSD17B3, MLH1, BLM, RFC4, PRKAG1, EGR2, SERPINE1, RAB1A, CLASP1, G3BP1, MAST3, NCOA6, MAZ, IFITM3, PRKAA1, PMS2, IFITM2, GALK1, E2F2, PBX4, ERP44, NUP98, PCNA, SEPTIN3, ITGB1BP2, TNFSF12, TRAF2, TARBP2, KDM2A, KLF2, MAP4K2, VPS52, IFITM1, SEPTIN7, ARHGEF4, BCKDHA, ATXN3, LAMA3, HAVCR1, MAP3K14, BRCA1, PRKAB2, PIAS3, CAPN1, RAB23, ENTPD1, ADM, PRKAA2, SEPTIN11, SEPTIN9, MAP2K3, CFH, CCT7, TNFRSF12A, MSH2, EIF3C, HSPA1L, FBXW11, DBR1, CXCL10
Column: pone.0098431.s001.xlsx-Table_S3-Dataset_S3_Validation_of_the_effect_of_80_siRNA_SMARTpools_on_target_mRNA_levels_Experiments_were_carried_out_in_duplicate

Genes (13): IFITM1, G3BP1, IFITM3, MAP4K2, ITGB1BP2, IFITM2, ITGB1, TNFRSF12A, TARBP2, PRKAG1, PRKAG2, PRKAA1, SEPTIN3
Column: pone.0098431.s001.xlsx-Table_S4-Unnamed_8

Genes (22): SEPTIN1, SEPTIN9, ATXN3, LAMA3, MAZ, PIAS3, NCAM1, CDY2A, SEPTIN11, PMS2, CXCL10, SERPINE1, MLH1, E2F2, CAPN1, MAP3K14, SEPTIN7, HAVCR1, TNFSF12, RAB23, XPNPEP1, SOCS1
Column: pone.0098431.s001.xlsx-Table_S4-Unnamed_16

Paper: PMC4047015
